Paper: PMC7057128
Source: Rummagene, which extracts columns of genes from supplementary tables. Genes are given as human symbols even where the study used another organism, and not in the table's order.

Column: MGG3-8-e1114-s002.xlsx-Supp_Table_S4-Unnamed_3
Caption: USA or Gentra Puragene Blood Kit (Qiagen), was sent directly to the CNRGH (Table **S1**)  Click here for additional data file
Genes (44): AMT, ASXL3, BTBD7, CAMTA1, CCDC141, CIAO2A, CLCN5, DCTD, DYM, FOXP1, GPC3, GPD2, GPM6A, HDHD2, HPF1, IL18RAP, KANSL1, KCNV2, KIF25, KLF12, LGMN, MAGI1, MMP14, MYRIP, NEK1, NOL4, PDE10A, REM2, RIT2, RNF152, ROBO1, SCRG1, SH3RF1, SLC14A2, SLC2A9, STEEP1, STXBP5L, TAFA1, TBC1D8, TENM3, TNFRSF11A, USP2, VPS26C, ZNF236
